Paper: PMC10602946
Gene lists read by software from the paper's tables and supplementary files (Rummagene). Names were converted to human gene symbols, whatever the organism studied; row order is not kept.

Column: 432_2023_Article_5193.nxml--Gene_closest
Caption: Among **1**  Summary statistics of the association of genetic variants as instrumental variables with circulating resistin concentrations in the SCALLOP consortiumZFP36L2THADARPN1TRAM2PLAGL1SF3B5CDK6GSDMCPSMD3RETNMCEMP1XAB2
Genes (12): PLAGL1, CDK6, ZFP36L2, THADA, RPN1, XAB2, PSMD3, SF3B5, RETN, TRAM2, GSDMC, MCEMP1
